Source: Rummagene, which extracts columns of genes from supplementary tables. Genes are given as human symbols even where the study used another organism, and not in the table's order.

Genes (21): BAX, CAPN1, DDOST, DNAJB12, HSP90AA1, HYOU1, MAPK10, MAPK9, MOGS, NGLY1, P4HB, RRBP1, SAR1A, SEC24A, SEC61A1, SIL1, UBE2D1, UBE2D3, UBE2G1, UBE2J2, UBE4B
Column: 12986_2025_1041_MOESM1_ESM.docx-3-Gene_Symbol

Paper: PMC12661663
